Paper: PMC9044739
Gene lists read by software from the paper's tables and supplementary files (Rummagene). Names were converted to human gene symbols, whatever the organism studied; row order is not kept.

Column: 12014_2022_9349_MOESM1_ESM.xlsx-Table_S1-Table_S1_Pre-selected_protein_candidates_that_were_monitored_using_PRM-MS
Caption: Pre-prostatectomy serum samples were included from **1**  Additional file 1: Table S1. Pre-selected protein candidates that were monitored using PRM-MS. Table S2. A subpopulation of the Hamburg (HH) cohort (pre-operation serum was used for protein glycocapture and PRM-MS). Table S3. Sequ ences of heavy-isotope labeled synthetic peptides that were used for spectral library generation. Table S4. Peptide isolation list for PRM measurements of glycocapture. Table S5. Antibody affinities of generated ELISA sandwich pairs. Table S6. Dynamic range and precision of developed immunoassays. Table S7. Clinical data of Hamburg cohort patients used for random forest classification. Table S8. Clinical data of ProCOC patients used for protein signature validation. Table S9. ELISA data used for model generation (Hamburg) and validation (ProCOC)
Genes (49): ASPN ATRN AZGP1 BGN BTD CADM1 CDH1 CEACAM1 CFH COL1A1 CP CPM CRISP3 CTSD ECM1 FN1 FOLH1 GALNT18 GOLM1 HYOU1 ICAM1 IL6 KLK11 KLK2 KLK3 L1CAM LGALS3BP LIFR LRP1 LUM MME MMP2 MMP9 MSLN MUC16 NAAA NCAM1 OLFM4 PIGR PLAU PLXNB2 POSTN PSCA PTK7 SFRP4 TF THBS1 TIMP1 VTN
